Source: Rummagene, which extracts columns of genes from supplementary tables. Genes are given as human symbols even where the study used another organism, and not in the table's order.

Genes (7): AQP1, ART4, CACNA1A, LIAS, PLOD1, PRB1, TFF2
Column: 41598_2024_84162_MOESM1_ESM.docx-4-Species

Paper: PMC11698914
